Source: Rummagene, which extracts columns of genes from supplementary tables. Genes are given as human symbols even where the study used another organism, and not in the table's order.

Genes (12): CRYBG1 RECK ST13 DENND2B MMP11 IL24 CD82 ST14 CADM1 SDCBP ST7 KLF6
Column: microorganisms-09-00997.nxml--Subtype

Paper: PMC8147991
